Paper: PMC4129940
Gene lists read by software from the paper's tables and supplementary files (Rummagene). Names were converted to human gene symbols, whatever the organism studied; row order is not kept.

Column: v1.xml-Table_1-NADPH_oxidase_isoform; v1.xml-Table_1-Catalytic_Core_Subunits_of_the_Complex
Genes (7): NOX1 NOX4 NOX5 DUOX1 DUOX2 CYBB NOX3
